Gene lists read by software from the paper's tables and supplementary files (Rummagene). Names were converted to human gene symbols, whatever the organism studied; row order is not kept.

Genes (8): ZFAND3 ZNF106 ZNF281 ZNF428 ZNF438 ZNF467 ZNF746 ZSWIM6
Column: Table_2.docx-0-FromNode
Caption: mRNAs in the Gray module, of which information about the network is presented in **Supplementary Table S2**  Click here for additional data file

Genes (38): ABTB1 ACSL1 AQP9 ARID3A BCL6 CEBPB CSF3R DHX34 DYSF EXTL3 GAB2 ICAM3 IMPDH1 ITPRIP MME MSL1 MSRB1 MXD1 NADK NCF4 NOTCH1 OSBPL2 PACSIN2 PFKFB4 PIK3CD PTPRE REPS2 RNF149 RNF24 RTN3 RXRA SLC25A44 SNX27 TBC1D14 TKT TREM1 UBN1 ZDHHC18
Column: Table_2.docx-0-ToNode
Caption: mRNAs in the Gray module, of which information about the network is presented in **Supplementary Table S2**  Click here for additional data file

Genes (50): PECAM1 PELI2 PICALM PIK3CD PISD PKN2 PLEKHO2 PLPPR2 POLR2H PPP1R12A PPP4R1 PREX1 PTPRE PXN PYGL RAB5C RASSF2 RFX1 RGS2 RNF130 RNF19B RNF24 RRAGD RTN3 RXRA SBNO2 SH3BP5L SKAP2 SLA SLC16A3 SLC19A1 SLCO3A1 SORL1 SPAG9 STAT3 STK40 SUSD6 SVIL TBC1D14 TIMP2 TLE3 TLE4 TMEM126B TNFAIP2 TNFRSF1A TRIB1 TUT7 UNC13D VPS8 XKR8
Column: Table_2.docx-1-ZBTB34
Caption: mRNAs in the Gray module, of which information about the network is presented in **Supplementary Table S2**  Click here for additional data file

Genes (50): C3orf62 C5AR1 CANT1 CBL CCNJL CPPED1 CPSF4 CUX1 DCP2 DYSF EXTL3 FCGRT FNDC3B GAB2 GLT1D1 GMIP GNB2 HCK HSDL2 ICAM3 IL17RA IQGAP1 IQSEC1 ITPK1 KDM6B KIAA0513 KIF1B LAT2 LITAF LYN LYST MAP2K4 MAP3K11 MAP3K2 MAP3K5 MAST3 MBOAT7 MED13L MEFV MME MSL1 MTF1 MXD1 MYO1F MYO9B NADK NLRP12 NSMCE4A NUP214 RUSF1
Column: Table_2.docx-2-PAK1
Caption: mRNAs in the Gray module, of which information about the network is presented in **Supplementary Table S2**  Click here for additional data file

Genes (51): ADAM8 AGTPBP1 AKIRIN2 ANPEP ANTXR2 APBB1IP ARAP1 ARHGAP25 ARID3A BASP1 BAZ2B BRI3 MXD1 NADK NCF2 NCOA1 NDEL1 NIBAN1 NSMCE4A NT5C2 OSBPL2 PAK1 PELI1 PELI2 PHF20L1 POLR2H PTAFR PTPRE RAF1 RASSF2 REPS2 RNF149 RNF24 SLCO3A1 SPAG9 STX3 SUSD6 TALDO1 TBC1D14 TLE3 TMEM126B TMEM154 TNFAIP2 TNFRSF1A TUT7 UBR2 UBXN2B USP15 VPS8 XKR8 XPO6
Column: Table_2.docx-3-C15orf39
Caption: mRNAs in the Gray module, of which information about the network is presented in **Supplementary Table S2**  Click here for additional data file

Genes (51): AKR1B1 ALPK1 ARAP1 ATG16L2 BEST1 C3orf62 CFLAR CPD CPSF4 CSF3R CTBS CXCR1 CXCR2 DENND5A DYSF F11R FCGR2A FCHO2 FNDC3B FNIP1 GAB2 HLX IRAG2 ITPRIP LRRK2 MAP4K1 MAST3 MBOAT7 MCL1 MXD1 NDEL1 NFIL3 NIBAN1 NUMB OSBPL2 PFKFB4 PHF21A RAF1 RALB RBM47 REPS2 RNF149 RNF24 ROPN1L ST6GALNAC2 STX3 SULT1B1 THOC5 TLR8 TSEN34 UBXN2B
Column: Table_2.docx-4-MSL1
Caption: mRNAs in the Gray module, of which information about the network is presented in **Supplementary Table S2**  Click here for additional data file

Genes (46): ACSL1 ADAM8 AQP9 ATP6V1B2 BASP1 BCL6 CEBPB CFLAR CHST15 CSF3R CTBS CXCR1 ETS2 EXOC6 FPR1 GAB2 GCA ITPRIP KLHL2 LYN MAK MGAM MMP25 MSL1 MSRB1 MXD1 NADK NCF4 NDEL1 NFIL3 NUMB OSBPL2 PACSIN2 PFKFB4 PKN2 RALB REPS2 RGS2 RNF149 RNF24 SIRPA STX3 TLR8 TMEM126B TNFRSF1A VMP1
Column: Table_2.docx-5-MSRB1
Caption: mRNAs in the Gray module, of which information about the network is presented in **Supplementary Table S2**  Click here for additional data file

Genes (5): VAMP3 VMP1 VNN2 VPS8 VSIR
Column: Table_2.docx-6-VSIR
Caption: mRNAs in the Gray module, of which information about the network is presented in **Supplementary Table S2**  Click here for additional data file

Genes (37): ACSL1 AQP9 ATP6V1B2 BASP1 BCL6 CEBPB CSF3R DYSF GAB2 GCA IFNGR1 IGF2R IL1R2 ITPRIP LITAF LYN MSL1 MSRB1 MXD1 NADK NAMPT NDEL1 NFIL3 NUMB OSBPL2 PACSIN2 PYGL QPCT RAF1 RALB REPS2 RGS2 RNF149 RNF24 S100A11 STX3 TSEN34
Column: Table_2.docx-6-LRG1
Caption: mRNAs in the Gray module, of which information about the network is presented in **Supplementary Table S2**  Click here for additional data file

Genes (6): UBXN2B UNC13D USB1 USP15 USP6 VAMP3
Column: Table_2.docx-7-VAMP3
Caption: mRNAs in the Gray module, of which information about the network is presented in **Supplementary Table S2**  Click here for additional data file

Genes (44): ACSL1 AQP9 BCL6 CEBPB CSF3R CUX1 FCGR2A GAB2 GCA ITPRIP KLHL2 LRG1 LRRK2 LYN MGAM MGAM2 MME MSL1 MSRB1 MXD1 NADK NAMPT NCF4 NDEL1 NFIL3 NIBAN1 NUMB PELI1 PELI2 PHF20L1 PHF21A PLXNC1 PYGL RAF1 RALB RGS2 RNF149 RNF24 ROPN1L RTN3 SLC2A14 SRPK1 STX3 TMCC3
Column: Table_2.docx-7-RGS2
Caption: mRNAs in the Gray module, of which information about the network is presented in **Supplementary Table S2**  Click here for additional data file

Genes (37): ACSL1 ADGRE3 AGO4 AQP9 BASP1 BCL6 CHST15 CSF3R CXCR1 DENND5A DYSF ETS2 EXOC6 F5 GAB2 IGF2R ITPRIP MSRB1 MXD1 NCF4 NCOA1 NDEL1 NOTCH1 NUMB OSBPL2 PACSIN2 PELI1 PFKFB4 RAF1 RALB REPS2 RNF149 SLC25A44 SLC44A2 SPAG9 STX3 UBN1
Column: Table_2.docx-8-FAM160B1
Caption: mRNAs in the Gray module, of which information about the network is presented in **Supplementary Table S2**  Click here for additional data file

Genes (42): ABTB1 AQP9 ATP6V1B2 BCL6 CFLAR GAB2 GCA HLX IFNGR2 LYN MSL1 MSRB1 MXD1 NADK NAMPT NCF2 NCF4 NDEL1 NFIL3 NRBF2 NUMB PFKFB4 QPCT RALB RBM47 RGS2 RHOG RNF130 RNF149 ROPN1L S100A11 SLC2A3 SORL1 SRGN ST6GALNAC2 STAT3 STX3 TALDO1 THOC5 TLR8 TM6SF1 TNFRSF1A
Column: Table_2.docx-9-CEBPB
Caption: mRNAs in the Gray module, of which information about the network is presented in **Supplementary Table S2**  Click here for additional data file

Genes (5): TNFRSF1A TOM1 TREM1 TRIB1 TSEN34
Column: Table_2.docx-10-TSEN34
Caption: mRNAs in the Gray module, of which information about the network is presented in **Supplementary Table S2**  Click here for additional data file

Genes (46): ACSL1 ALOX5 AQP9 ARID3A BASP1 BCL2A1 BCL6 CA4 CEACAM3 CEBPB CSF3R CXCR1 DYSF EVI2B EXOC6 FCGR2A FLOT2 FPR1 GAB2 GCA H2AC20 IFITM2 IFNGR1 IMPDH1 ITPRIP KLHL2 LMNB1 LRG1 MANSC1 MAPK1 MMP25 MNDA MSL1 MSRB1 MXD1 NADK NDEL1 PACSIN2 PYGL RGS2 RNF24 TIMP2 TKT TLE3 TLR1 TNFAIP2
Column: Table_2.docx-10-MXD1
Caption: mRNAs in the Gray module, of which information about the network is presented in **Supplementary Table S2**  Click here for additional data file

Genes (50): GCA HCK HLX ICAM3 IL17RA IQSEC1 KIAA0513 LAT2 LCP1 LITAF LTBR LYN MAP3K11 MBOAT7 MSL1 MSRB1 MXD1 MYD88 MYO1F NADK NDEL1 NIBAN1 NLRP12 NUP214 PAK1 PECAM1 PELI2 PILRA PLEKHO2 PLPPR2 PTEN PTPRE PYGL RALB RASSF2 RGS2 RHOG RNF130 RNF149 RNF24 RTN3 RXRA SBNO2 SERPINA1 SLC16A3 SLC19A1 SLCO3A1 STK3 STX3 TALDO1
Column: Table_2.docx-11-TBC1D14
Caption: mRNAs in the Gray module, of which information about the network is presented in **Supplementary Table S2**  Click here for additional data file

Genes (7): TMCC3 TMEM120A TMEM126B TMEM154 TNFAIP2 TNFAIP6 TNFRSF1A
Column: Table_2.docx-12-TNFRSF1A
Caption: mRNAs in the Gray module, of which information about the network is presented in **Supplementary Table S2**  Click here for additional data file

Genes (38): AQP9 ARAP1 ARHGAP25 ARID3A ATP6V1B2 BASP1 BCL3 C5AR1 CANT1 CEBPB CPD CSF3R CXCR1 DIP2B DYSF ETS2 F11R FCGRT FPR1 GAB2 ITPRIP MAST3 MEFV MSL1 MXD1 NADK NDEL1 NSMCE4A PELI1 PKN2 PRMT2IP RAB11FIP1 RGS2 RNF149 SLA SLC19A1 SORL1 STX3
Column: Table_2.docx-12-GAB2
Caption: mRNAs in the Gray module, of which information about the network is presented in **Supplementary Table S2**  Click here for additional data file

Genes (43): AQP9 CEBPB CHST15 CMTM2 COP1 CSF3R CXCR1 DYSF EXOC6 FPR1 GAB2 GCA HSPA1A IFNGR1 IGF2R ITPRIP LY96 LYN MEGF9 MGAM MME MSRB1 MXD1 NAMPT NCF2 NDEL1 NFIL3 NRBF2 NUMB PFKFB4 PHC2 PYGL QPCT RALB RBM47 RNF149 RNF24 RTN3 SIRPA SRGN ST6GALNAC2 STX3 TALDO1
Column: Table_2.docx-13-RAF1
Caption: mRNAs in the Gray module, of which information about the network is presented in **Supplementary Table S2**  Click here for additional data file

Genes (38): ACSL1 AQP9 ATP6V1B2 BASP1 BCL6 CEBPB CEBPD CSF3R FLOT2 GAB2 GCA KLHL2 LMNB1 LYN MARCKS MCEMP1 MSRB1 MXD1 NCF2 NDEL1 NFIL3 NLRP12 NRBF2 NUMB OSBPL11 PFKFB3 PHF21A PYGL RAF1 RALB RBM47 RGS2 RNF149 RNF24 SERPINA1 SNX10 SOD2 STX3
Column: Table_2.docx-14-CHST15
Caption: mRNAs in the Gray module, of which information about the network is presented in **Supplementary Table S2**  Click here for additional data file

Genes (39): ACSL1 AQP9 ARAP1 BASP1 BAZ2B BCL3 BCL6 C5AR1 CSF3R CUX1 CXCR1 DYSF GAB2 GCA HCK ICAM3 IL1RN LAT2 LYN LYST MBOAT7 MSL1 MSRB1 MXD1 MYO1F NADK NDEL1 NLRP12 PELI2 PYGL RGS2 RNF149 RNF24 SORL1 SVIL SYNJ1 TALDO1 TBC1D14 TIMP2
Column: Table_2.docx-15-NADK
Caption: mRNAs in the Gray module, of which information about the network is presented in **Supplementary Table S2**  Click here for additional data file

Genes (40): ARAP1 ARID3A ATP6V1B2 GAB2 GPAT3 LAT2 LCP1 MBOAT7 MGAM MME MSL1 MSRB1 MXD1 NADK NAMPT NCF4 NDEL1 NFIL3 NUMB OSBPL11 OSBPL2 PELI2 PFKFB4 PLXDC2 PRAM1 PYGL RAF1 RALB RASSF2 RBM47 RGS2 RNF149 RNF24 ROPN1L RRAGD RTN3 RXRA SLC2A3 STX3 TALDO1
Column: Table_2.docx-16-SYK
Caption: mRNAs in the Gray module, of which information about the network is presented in **Supplementary Table S2**  Click here for additional data file

Genes (37): ACSL1 AQP9 BASP1 BCL3 BCL6 CEBPB CHMP2A CHST15 CSF3R CYB5R4 DYSF FPR1 GAB2 GCA ITPRIP KLHL2 LITAF MME MSL1 MSRB1 MXD1 NADK NDEL1 NFIL3 NSMCE4A PELI2 PLPPR2 PYGL RAF1 RALB RASSF2 RGS2 RNF149 RNF24 RTN3 SH3BP5L SORL1
Column: Table_2.docx-17-LRG1
Caption: mRNAs in the Gray module, of which information about the network is presented in **Supplementary Table S2**  Click here for additional data file

Genes (49): ARAP1 ARID3A BASP1 CCNJL CPD CXCR1 DYSF ETS2 EXTL3 GAB2 ICAM3 IQGAP1 IQSEC1 KIF1B MBOAT7 MGAM MME MSL1 MXD1 NADK NCF2 NCOA1 NDEL1 NRBF2 NUMB NUP214 OSBPL11 OSBPL2 PELI1 PELI2 PGD PILRA PLBD1 PLXDC2 PTEN RAB31 RALB RBM47 RHOG RNF130 RNF149 RNF24 RRAGD RTN3 S100A11 SIRPA SLC16A3 SLCO3A1 STX3
Column: Table_2.docx-18-MYO1F
Caption: mRNAs in the Gray module, of which information about the network is presented in **Supplementary Table S2**  Click here for additional data file

Genes (49): AQP9 ARAP1 ARID3A ATP6V0B ATP6V1B2 BAZ2B CEBPB CMTM2 CMTM6 COP1 CPD CSF3R CUX1 CXCR1 CXCR2 CYB5R4 EVI2B EXOC6 FCGR2A FCGRT FPR1 GAB2 GCA HCK HLX HSPA1A IFNGR2 IGF2R ITPRIP KIAA0513 LRRK2 LYN MBOAT7 MME MSL1 MXD1 MYO1F NADK NDEL1 NLRP12 PELI2 PICALM PPP1R12A PPP4R1 PYGL RGS2 RNF24 RTN3 SORL1
Column: Table_2.docx-19-MSRB1
Caption: mRNAs in the Gray module, of which information about the network is presented in **Supplementary Table S2**  Click here for additional data file

Genes (6): STX3 STX6 SULF2 SULT1B1 SUSD6 SVIL
Column: Table_2.docx-20-SVIL
Caption: mRNAs in the Gray module, of which information about the network is presented in **Supplementary Table S2**  Click here for additional data file

Genes (44): ACSL1 ADAM8 AGTPBP1 AQP9 ARAP1 BASP1 BCL6 BRI3 CAPZA2 CBL CHST15 CUX1 DENND5A DYSF GAB2 HSDL2 IL1R2 IQSEC1 KLHL2 LYST MBOAT7 MGAM MXD1 NFIL3 PELI1 PRKCD PRR13 PTEN RAF1 RALB RBM47 REPS2 RGS2 RNASEL RNF149 ROPN1L S100A11 SIRPA SLC16A3 SLC25A44 SLC2A3 SRGN ST6GALNAC2 STK40
Column: Table_2.docx-20-MME
Caption: mRNAs in the Gray module, of which information about the network is presented in **Supplementary Table S2**  Click here for additional data file

Genes (48): FRAT2 GAB2 GCA H2AC20 HAL HCK HLX HMGCR HSPA1A IFITM2 IFNGR1 IFNGR2 IGF2R ITPRIP KCNJ15 KLHL2 LILRA2 LPGAT1 LRG1 LRRK2 LY96 LYN MANSC1 MCL1 MEGF9 MGAM MGAM2 MME MMP25 MSRB1 MTMR10 MXD1 NAMPT NCF2 NCF4 NCOA1 NDEL1 NFIL3 NIBAN1 NRBF2 NT5C2 NUMB OSBPL11 OSBPL2 PACSIN2 PANX2 PFKFB4 PHF21A
Column: Table_2.docx-21-PLXNC1
Caption: mRNAs in the Gray module, of which information about the network is presented in **Supplementary Table S2**  Click here for additional data file

Genes (49): ABTB1 ACOX1 ACSL1 ADGRE5 AGO4 ALOX5 AQP9 ATP6V0B ATP6V1B2 B4GALT5 BASP1 BCL2A1 BCL6 BEST1 C1RL CEACAM3 CEBPB CELF2 CFLAR CHST15 CMTM2 COP1 CPD CPSF4 CSF3R CTBS CXCR1 CYB5R4 DHX34 ETS2 EVI2B EXOC6 FCGR2A FGR FLOT2 GAB2 GCA ITM2B LITAF LYN MSRB1 MXD1 NDEL1 NFIL3 RALB RGS2 RNF149 RNF19B RNF24
Column: Table_2.docx-22-FPR1
Caption: mRNAs in the Gray module, of which information about the network is presented in **Supplementary Table S2**  Click here for additional data file

Genes (5): ST8SIA4 STAT3 STEAP4 STK3 STK40
Column: Table_2.docx-23-STK40
Caption: mRNAs in the Gray module, of which information about the network is presented in **Supplementary Table S2**  Click here for additional data file

Genes (39): ACSL1 AQP9 ARHGAP25 ARID3A C5AR1 CEBPB CHST15 CSF3R GAB2 GCA ICAM3 ITPRIP KLHL2 LTBR LYN MAST3 MBOAT7 MEFV MGAM MSL1 MSRB1 MXD1 NADK NAMPT NDEL1 NFIL3 NUMB OSBPL2 PELI2 PFKFB4 QPCT RAF1 RALB REPS2 RNF149 RNF24 RTN3 SORL1 SPAG9
Column: Table_2.docx-23-POLR2H
Caption: mRNAs in the Gray module, of which information about the network is presented in **Supplementary Table S2**  Click here for additional data file

Genes (40): ACSL1 ANXA3 AQP9 BASP1 BCL3 BCL6 CD58 CEBPB CSF3R CYB5R4 DYSF GAB2 GCA HSD17B11 IFNGR1 KCNJ15 LMNB1 LRG1 MGAM MNDA MSRB1 MXD1 NAMPT NCF2 NDEL1 NFIL3 NRBF2 NUMB PFKFB3 PHF21A PYGL QPCT RALB RNF149 RNF24 ROPN1L RPAIN SERPINB1 SLC37A3 SLC49A4
Column: Table_2.docx-24-BCL6
Caption: mRNAs in the Gray module, of which information about the network is presented in **Supplementary Table S2**  Click here for additional data file

Genes (43): ANKRD13A AQP9 ARAP1 ARID3A BCL6 CANT1 CDC42SE1 CREBRF CSF3R CUX1 DCP2 DYSF EXTL3 GAB2 ICAM3 IQGAP1 IQSEC1 LRRK2 MAP2K4 MAST3 MBOAT7 MED13L MEFV MSL1 MXD1 MYO1F NADK NDEL1 NIN NSMCE4A PELI1 PELI2 PHF2 PICALM PIK3CD PKN2 PLPPR2 PPP4R1 PREX1 RAF1 RASSF2 RGS2 RNF24
Column: Table_2.docx-25-RALB
Caption: mRNAs in the Gray module, of which information about the network is presented in **Supplementary Table S2**  Click here for additional data file

Genes (5): SLCO3A1 SNX10 SNX27 SOD2 SORL1
Column: Table_2.docx-26-SORL1
Caption: mRNAs in the Gray module, of which information about the network is presented in **Supplementary Table S2**  Click here for additional data file

Genes (38): ACSL1 AGTPBP1 ANKRD13A AQP9 ATP6V1B2 BCL6 CEBPB CSF3R CXCR1 CXCR2 ETS2 EVI2B FCGR2A GAB2 GCA GK IMPDH1 LILRA2 LRRK2 LYN MSRB1 MXD1 NAMPT NCF2 NDEL1 NFIL3 NIBAN1 NRBF2 NUMB PELI1 PELI2 PFKFB4 PYGL RALB RBM47 RGS2 RNF149 RNF24
Column: Table_2.docx-26-ANTXR2
Caption: mRNAs in the Gray module, of which information about the network is presented in **Supplementary Table S2**  Click here for additional data file

Genes (6): SLC2A3 SLC37A3 SLC37A4 SLC44A2 SLC49A4 SLCO3A1
Column: Table_2.docx-27-SLCO3A1
Caption: mRNAs in the Gray module, of which information about the network is presented in **Supplementary Table S2**  Click here for additional data file

Genes (37): ABTB1 ACSL1 AQP9 BASP1 BCL6 C5AR1 CEBPB CSF3R DYSF FLOT2 GAB2 GCA ITPRIP LYN MBOAT7 MGAM MME MSL1 MSRB1 MXD1 NAMPT NCF4 NDEL1 NFIL3 NUMB PACSIN2 PFKFB3 PHF21A PYGL QPCT RALB RNF149 RNF24 ROPN1L RTN3 RUSF1 SLC2A14
Column: Table_2.docx-27-NADK
Caption: mRNAs in the Gray module, of which information about the network is presented in **Supplementary Table S2**  Click here for additional data file

Genes (36): ABTB1 ACSL1 AQP9 BASP1 BCL6 CEBPB CSF3R DYSF GAB2 GCA IMPDH1 ITPRIP LRG1 MGAM MGAM2 MME MMP25 MSRB1 MTX1 MXD1 NAMPT NCF4 NFIL3 NOTCH1 NUMB OSBPL2 PACSIN2 PFKFB3 PFKFB4 PHF21A PYGL RALB RNF149 ROPN1L RTN3 SIRPA
Column: Table_2.docx-28-CEBPB
Caption: mRNAs in the Gray module, of which information about the network is presented in **Supplementary Table S2**  Click here for additional data file

Genes (37): ACSL1 ANXA3 AQP9 ARAP1 ATP6V1B2 B4GALT5 BASP1 BCL6 C5AR1 CEBPB CHST15 CSF3R CYSTM1 DYSF G6PD GAB2 GCA LYN MBOAT7 MME MSL1 MSRB1 MXD1 NADK NDEL1 NUMB PELI1 PELI2 PGD PPP1R3D PYGL RAF1 RALB RGS2 RNF149 RNF24 RTN3
Column: Table_2.docx-29-KCNJ15
Caption: mRNAs in the Gray module, of which information about the network is presented in **Supplementary Table S2**  Click here for additional data file

Genes (5): SIPA1L2 SIRPA SLA SLC11A1 SLC12A9
Column: Table_2.docx-30-SLC16A3
Caption: mRNAs in the Gray module, of which information about the network is presented in **Supplementary Table S2**  Click here for additional data file

Genes (36): AGO4 ALOX5 AQP9 ATP6V1B2 BCL6 CEBPB CEBPD CPSF4 CSF3R FRAT1 GAB2 GCA HSPA1A IFNGR2 IL1R2 IMPDH1 IRAK3 ITPRIP KIAA0319L KLHL2 MEGF9 MMP25 MSRB1 MXD1 NADK NCF4 NDEL1 NFIL3 NUMB PACSIN2 PFKFB4 PHC2 RALB RGS2 RNF149 SLC11A1
Column: Table_2.docx-30-AQP9
Caption: mRNAs in the Gray module, of which information about the network is presented in **Supplementary Table S2**  Click here for additional data file

Genes (7): SELL SEMA4A SERINC1 SERPINA1 SERPINB1 SH3BP5L SH3GLB1
Column: Table_2.docx-31-SIPA1L2
Caption: mRNAs in the Gray module, of which information about the network is presented in **Supplementary Table S2**  Click here for additional data file

Genes (32): ACSL1 AQP9 ARAP1 ARID3A ATP6V1B2 BASP1 BCL6 C5AR1 CBL CUX1 DYSF GAB2 GCA LMNB1 LYN MAP2K4 MBOAT7 MME MSL1 MSRB1 MXD1 NADK NAMPT NFIL3 NLRP12 PLPPR2 PYGL RALB RGS2 RNF149 RNF24 RTN3
Column: Table_2.docx-31-ACSL1
Caption: mRNAs in the Gray module, of which information about the network is presented in **Supplementary Table S2**  Click here for additional data file

Genes (6): S100A12 S100A8 S100A9 SBNO2 SDCBP SELL
Column: Table_2.docx-32-SELL
Caption: mRNAs in the Gray module, of which information about the network is presented in **Supplementary Table S2**  Click here for additional data file

Genes (41): ACSL1 AKIRIN2 APBB1IP AQP9 ARAP1 BASP1 BCL3 BRI3 CD58 CHIC2 CMTM6 CYB5R4 DYSF GAB2 GCA HSD17B11 ITM2B ITPR3 LITAF LRRK2 LYN MBOAT7 MGAM MME MMP9 MSL1 MSRB1 MXD1 NADK NCF2 NFIL3 PIP4P2 PYGL QPCT RALB RGS2 RNF13 RNF24 RTN3 S100A12 S100A8
Column: Table_2.docx-32-BASP1
Caption: mRNAs in the Gray module, of which information about the network is presented in **Supplementary Table S2**  Click here for additional data file

Genes (45): ACSL1 ALOX5AP AQP9 ATP6V1B2 BASP1 BCL6 CD58 CEBPB CSF3R DYSF FRAT2 GAB2 GCA GMFG GPAT3 HSPA1A IFNGR2 IL17RA KIAA0513 LAT2 LYN MAP3K11 MBOAT7 MEFV MSL1 MSRB1 MXD1 NADK NAMPT NCF2 NDEL1 NFIL3 NLRP12 NUMB PECAM1 PLEKHO2 PLXDC2 PYGL QPCT RALB RBM47 RGS2 RNF149 RNF24 RTN3
Column: Table_2.docx-33-GCA
Caption: mRNAs in the Gray module, of which information about the network is presented in **Supplementary Table S2**  Click here for additional data file

Genes (49): ARAP1 ARID3A C5AR1 COP1 CPD CYP4F3 DYSF EXTL3 FCGRT GAB2 GPAT3 HMGCR HSPA1A ICAM3 IGF2R IL6R IQSEC1 KIAA0513 LAMP2 LAT2 LCP1 MAP3K5 MGAM MGAM2 MME MMP9 MSL1 MSRB1 MXD1 NADK NDEL1 NLRP12 NLRX1 NUP214 PADI4 PAK1 PCNX1 PDK3 PELI2 PGD PIK3CD PLPPR2 PYGL RASSF2 RGS2 RHOG RNF144B RNF24 RRAGD
Column: Table_2.docx-34-DYSF
Caption: mRNAs in the Gray module, of which information about the network is presented in **Supplementary Table S2**  Click here for additional data file

Genes (6): ROPN1L RP2 RPAIN RRAGD RTF2 RTN3
Column: Table_2.docx-35-RTN3
Caption: mRNAs in the Gray module, of which information about the network is presented in **Supplementary Table S2**  Click here for additional data file

Genes (44): ADGRE3 AGO4 ANPEP AQP9 ARID3A ATP6V0B ATP6V1B2 BASP1 CCNJL CD93 CDA CEBPB CELF2 CFP CHMP2A CHST15 CKAP4 DAZAP2 DYSF GAB2 GCA MME MSRB1 MXD1 NADK NCF4 NDEL1 NFIL3 NLRX1 NSMCE4A NUMB OSBPL2 PELI2 PFKFB3 PFKFB4 PHF21A PLXNC1 PYGL QPCT RALB REPS2 RGS2 RNF149 RNF24
Column: Table_2.docx-35-CMTM2
Caption: mRNAs in the Gray module, of which information about the network is presented in **Supplementary Table S2**  Click here for additional data file

Genes (51): ACSL1 ALOX5 ANXA3 AQP9 B4GALT5 BCL6 CA4 CEACAM3 CEBPB CSF3R CYSTM1 FLOT2 GAB2 GCA H2AC20 ITPRIP KLHL2 LMNB1 LRG1 MANSC1 MAPK1 MGAM MGAM2 MMP25 MSRB1 MXD1 NUP214 OSBPL11 PAK1 PECAM1 PELI2 PGD PHF21A PICALM PLBD1 PLEKHO2 PLPPR2 PLXDC2 POLR2H PPP4R1 PTPRE PYGL RAF1 RALB RASSF2 RBM47 RGS2 RNASEL RNF130 RNF149 RNF19B
Column: Table_2.docx-36-NAMPT
Caption: mRNAs in the Gray module, of which information about the network is presented in **Supplementary Table S2**  Click here for additional data file

Genes (50): FAM8A1 FBXL5 FCGR2A FNDC3B FPR1 GAB2 GCA HCK HLX ICAM3 IFNGR2 IL17RA IL1RN IQSEC1 IRAG2 ITGAM ITM2B JUNB KCNJ15 KDM6B KIF1B LAT2 LCP1 LITAF LRRK2 LYN LYST MAP2K4 MAP3K11 MAP3K5 MAP4K1 MAST3 MBOAT7 MEFV MEGF9 MGAM MME MSL1 MSRB1 MXD1 MYD88 MYO1F NADK NCF2 NDEL1 NIBAN1 NLRP12 NRBF2 NSMCE4A NT5C2
Column: Table_2.docx-37-NUMB
Caption: mRNAs in the Gray module, of which information about the network is presented in **Supplementary Table S2**  Click here for additional data file

Genes (40): ACOX1 ACSL1 ACSL4 ADAM8 ADGRE3 AGTPBP1 AKIRIN2 ALPK1 ANPEP APBB1IP APMAP AQP9 ARAP1 ARID3A ATP6V1B2 BASP1 BAZ2B BCL3 BCL6 BRI3 C5AR1 CANT1 CCNJL CHST15 CMTM6 CPSF4 CTBS CUX1 CYB5R4 DENND5A DYSF ICAM3 LAT2 MBOAT7 MSL1 MXD1 NADK PKN2 PRMT2IP RGS2
Column: Table_2.docx-38-EGLN1
Caption: mRNAs in the Gray module, of which information about the network is presented in **Supplementary Table S2**  Click here for additional data file

Genes (51): IRAG2 KPNB1 LCP1 LITAF LMNB1 LRG1 LRP10 LRRK2 LY96 LYN MBOAT7 MCL1 MEGF9 MGAM MGAM2 MME MMP25 MNDA MSL1 MSRB1 MXD1 NADK NAMPT NCF2 NDEL1 NFIL3 NIBAN1 NLRP12 NRBF2 NT5C2 NUMB OSBPL11 OSBPL2 PANX2 PELI2 PFKFB3 PHF21A PILRA PLXDC2 PLXNC1 PRR13 PTEN PTPRE PYGL QPCT RAF1 RALB RBM47 RGS2 RHOG RNASEL
Column: Table_2.docx-39-ADAM8
Caption: mRNAs in the Gray module, of which information about the network is presented in **Supplementary Table S2**  Click here for additional data file

Genes (51): ACSL1 ADGRE5 AQP9 ATP6V0B ATP6V1B2 B4GALT5 BASP1 BCL2A1 BCL3 BCL6 BEST1 CEBPB CHST15 CMTM2 CMTM6 COP1 CPD CSF3R CTBS CXCR1 CXCR2 CYB5R4 DENND5A DYSF EGLN1 ETS2 EVI2B EXOC6 FAM8A1 FBXL5 FCGR2A FHIP2A FLOT2 FNDC3B FPR1 FRAT2 GAB2 GCA GK HCK HLX HSPA1A IFITM2 IFNGR1 IFNGR2 IGF2R IL1RN ITM2B ITPRIP KCNJ15 PRMT2IP
Column: Table_2.docx-40-KLHL2
Caption: mRNAs in the Gray module, of which information about the network is presented in **Supplementary Table S2**  Click here for additional data file

Genes (6): RGS2 RHOG RIPOR2 RNASEL RNF13 RNF130
Column: Table_2.docx-41-RNF149
Caption: mRNAs in the Gray module, of which information about the network is presented in **Supplementary Table S2**  Click here for additional data file

Genes (40): AQP9 ATP6V1B2 BASP1 C5AR1 CFP CYB5R4 DYSF GAB2 GCA HLX IFNGR1 IL1R2 ITPR3 KIAA0513 LRRK2 LYN MBOAT7 MSRB1 MXD1 NADK NDEL1 PELI2 PICALM PKN2 PLEKHO2 PLPPR2 PLXDC2 POLR2H PPP1R12A PPP4R1 PTPRE PYGL RAB5C RAF1 RALB RASSF2 RBM47 RBP7 RGS2 RHOG
Column: Table_2.docx-41-ACOX1
Caption: mRNAs in the Gray module, of which information about the network is presented in **Supplementary Table S2**  Click here for additional data file

Genes (50): CAPZA2 CBL CD58 CMTM2 CMTM6 CPPED1 CPSF4 CUX1 CYB5R4 CYRIB DYSF FNDC3B FOS GAB2 GCA GNB2 HBP1 HCK HSDL2 ICAM3 IFRD1 IQGAP1 IQSEC1 ITGAM ITM2B ITPK1 KIF1B LAT2 LCP1 LITAF LYN MAP2K4 MAP3K5 MAST3 MBOAT7 MEFV MEGF9 MME MSL1 MSRB1 MXD1 MYO1F NADK NDEL1 NLRP12 NOP2 NSMCE4A NUP214 OSBPL11 PAK1
Column: Table_2.docx-42-PECAM1
Caption: mRNAs in the Gray module, of which information about the network is presented in **Supplementary Table S2**  Click here for additional data file

Genes (5): REPS2 RESF1 RFX1 RGL4 RGS2
Column: Table_2.docx-43-RGS2
Caption: mRNAs in the Gray module, of which information about the network is presented in **Supplementary Table S2**  Click here for additional data file

Genes (48): ABTB1 ACSL1 ACSL4 ADGRE3 AKIRIN2 ANKS1A ANPEP APBB1IP APMAP AQP9 ARID3A ATP6V1B2 BASP1 BAZ2B BCL3 BCL6 BRI3 C5AR1 CANT1 CEBPB CELF2 CSF3R CXCR1 CYRIA ETS2 EVI2B GAB2 HAL IFNGR1 IGF2R IL1R2 ITPRIP KLHL2 LRG1 MANSC1 MMP25 MSL1 MXD1 NCOA1 NDEL1 NFIL3 NUMB OSBPL2 PACSIN2 PDPK1 PFKFB4 RALB RUSF1
Column: Table_2.docx-43-CAP1
Caption: mRNAs in the Gray module, of which information about the network is presented in **Supplementary Table S2**  Click here for additional data file

Genes (46): ACSL1 AQP9 ATP6V1B2 BASP1 BCL6 BRI3 C5AR1 CEBPB CMTM2 CSF3R CYB5R4 DYSF EGLN1 FBXL5 FPR1 FRAT2 GAB2 GCA IFNGR2 ITPRIP KLHL2 LAT2 LYN MEGF9 MGAM MME MSRB1 MXD1 NADK NAMPT NCF2 NDEL1 NFIL3 NRBF2 NUMB PAK1 PELI2 PHF21A PICALM PILRA PLXDC2 PROK2 PYGL QPCT RAF1 RALB
Column: Table_2.docx-44-RALB
Caption: mRNAs in the Gray module, of which information about the network is presented in **Supplementary Table S2**  Click here for additional data file

Paper: PMC9510835 (part 1 of 3)
